Paper: PMC7242460
Source: Rummagene, which extracts columns of genes from supplementary tables. Genes are given as human symbols even where the study used another organism, and not in the table's order.

Column: 41598_2020_64663_MOESM1_ESM.docx-0-Gene_ID
Caption: Using geNorm, the least stable to most stable reference genes evaluated for type **1**  Supplemental Table
Genes (28): GUSB, UBC, CDKN1A, MRPL19, EIF2B1, RPL37A, POLR2A, YWHAZ, GADD45A, PES1, TBP, ABL1, HPRT1, IPO8, GAPDH, HMBS, PGK1, PPIA, RPL30, PUM1, CDKN1B, B2M, RPS17, ELF1, ACTB, TFRC, PSMC4, MT-ATP6
